Source: Rummagene, which extracts columns of genes from supplementary tables. Genes are given as human symbols even where the study used another organism, and not in the table's order.

Genes (10): CEBPD EGR1 ELK3 ERG GATA2 OLIG2 SALL4 STAT3 TP53 TP63
Column: mmc1.docx-0-TF

Paper: PMC11984605
